Paper: PMC10121214
Gene lists read by software from the paper's tables and supplementary files (Rummagene). Names were converted to human gene symbols, whatever the organism studied; row order is not kept.

Column: nihms-1892159.nxml--Gene; NIHMS1892159-supplement-Data_Sheet_2.docx-1-Unnamed_1
Caption: wild types (Figure 3B). Information regarding the other LINC01491 variants can be found in **Table 1**  Detailed genome wide association study resultsLOC101927237PIM1LOC101927003CSMD3C12orf42KIF26ALINC01491FBN1
Genes (5): FBN1, C12orf42, PIM1, KIF26A, CSMD3
